Gene lists read by software from the paper's tables and supplementary files (Rummagene). Names were converted to human gene symbols, whatever the organism studied; row order is not kept.

Genes (10): C12orf57, C2, C3, C4A, C5, C6, C7, C9, PLAC8, SUPT20H
Column: 41598_2025_Article_32775.nxml-Table_3-Class_Short_Name

Paper: PMC12828036
